Paper: PMC9454736
Gene lists read by software from the paper's tables and supplementary files (Rummagene). Names were converted to human gene symbols, whatever the organism studied; row order is not kept.

Column: cancers-14-04227.nxml--Gene_Name
Caption: S2 were commercially sourced from Qiagen. Gene-specific intron-spanning primers for the genes listed in **Table 2**  Primer for RT-qPCRFGF7GPC3HK2KPNA2SPINK1SPP1TWIST2
Genes (7): SPP1 SPINK1 HK2 KPNA2 FGF7 TWIST2 GPC3
